Source: Rummagene, which extracts columns of genes from supplementary tables. Genes are given as human symbols even where the study used another organism, and not in the table's order.

Genes (39): FCMR GPER1 DCXR TNFRSF17 GAPT H4C14 TUFT1 GPR18 SLC15A3 H2BC12 CSRNP2 PPP1R13B H2AC18 FCRL2 SERTAD1 H2AC6 H2BC5 LYL1 EFR3B H2AC20 H2BC11 SLC2A5 HES6 ZSWIM6 PCED1B VPREB3 NRROS PTPN6 H2AJ SH3TC1 H2AC19 SASH3 FCRLA IRF7 TLR10 GRAP H2BC21 CD19 H4C15
Column: esmoopen-2018-000387.nxml--Symbol
Caption: MAP4K1, TLR7, NFKBIE, FCRL2, FCRLA, TNFRFSF13B, BLK and CD86 were among the downregulated transcripts (**table 1**)  Changes in gene expression levels in four mantle cell lymphoma (MCL) cell lines after exposure to birabresibNAPSBTNFRSF17TLR10SLC2A5VPREB3SH3TC1GAPTLYL1FCRLALRRC33PTPN6SASH3FCRL2FAIM3SLC15A3FAM113BGPR18GRAPLOC644563GPERCD19HIST1H2BDHIST2H2BEHIST1H2ACHIST2H2AA3DCXRHIST2H4AHIST2H2AA4HIST1H2BKHIST1H2BJSERTAD1EFR3BTUFT1LOC653158ZSWIM6LOC100008589HIST2H4BHES6HIST2H2ACIRF7H2AFJPPP1R13BCSRNP2

Paper: PMC6173228
